Paper: PMC12936422
Source: Rummagene, which extracts columns of genes from supplementary tables. Genes are given as human symbols even where the study used another organism, and not in the table's order.

Column: MOL2-20-428-s002.xlsx-Up-Down-Unnamed_2
Genes (454): KPNA2, DUSP14, NUDCD1, DISP2, RRP9, TRIM29, MACC1, BRCA2, IGF1, MCM10, BUB1, GTF2IRD1, HMGA1, GLP2R, TRIP13, ADH1B, PSAT1, MATCAP2, CMSS1, HIGD1A, PEX26, LILRB5, SMPDL3A, AJUBA, GDF15, PRDX6, DCLK1, PLPP3, NTMT1, CBX8, TP53INP2, IER5L, FAM227A, SLC17A4, C1orf115, SLC25A20, ACADS, CKAP2, PLCL2, CLN3, SPMIP4, CDCA5, AURKA, IGSF10, ECT2, CDK1, RECQL4, SMIM14, ACOX1, PRKG2, IQCN, MTHFD1L, CXCL1, MAOA, PAPSS2, NUF2, CENPA, TPX2, HSPD1, PAFAH1B3, ACACB, FGL2, IGSF9, PKIB, RPP40, NEURL1B, F13A1, CENPF, SOX4, CENPN, TNS4, CEMIP, SLC6A6, TRANK1, CES2, SORD, EDIL3, TMEM220, SCD, UBE2C, PDE3A, ANKRD9, AKAP19, EPHB4, ENPP1, PLCG2, CLEC3B, MT-ND6, EPB41L3, TRPM6, UGDH, LIFR, KRT20, RHPN1, GRAMD1A, ZBTB16, S100A11, S100P, TMCC3, BMX, HPGD, USP2, RAD51AP1, KIF14, MT1X, CLCN2, MELK, TXNRD3, FXYD3, KIF20A, ZZEF1, TGFBI, BCAR3, DDIAS, CREB3L3, PEX11A, HSD11B2, SCG2, MMP11, KIF5C, SRPX, CFAP92, UBE2T, LPAR1, TAF1A, CXCL3, EIF5A2, NCAPG2, ADCY5, GCG, BMAL2, JAM2, WDR4, CLDN1, TXNIP, INHBA, GUCA2A, RNF152, DTL, KIF2C, CHAF1B, MATN2, RAD54L, TRPV3, CKAP2L, MAD2L2, CEP55, P2RY1, CPT1A, ENTPD5, HOMER1, SEMA6A, TCF21, FAM107A, PPM1H, P2RX1, EFCAB5, FOLR2, STAB1, KIAA1549, GRAMD2B, TOP2A, PADI2, VIP, MZT1, SLC51A, SGK2, RHOU, ZBTB7B, SPPL2A, CXCL2, SAPCD2, TNFSF15, ASAP3, LGI4, GSTM2, GCNT2, SRI, TDP2, C5orf34, FAM89A, STRIP2, PCSK5, MET, SPINDOC, CD44, CTPS1, SCARA5, POLR1G, SPON1, DNAI4, SMPD1, CD36, CP, PDE9A, SLC7A5, XRCC2, SELENBP1, PLS3, CPNE8, TTC22, NUP62CL, GDPD3, NDRG2, SYP, PYCR1, PDCD4, CDC6, CA1, AUNIP, SOX9, BOP1, SYNPO, UBE2S, CDKN2B, RUNDC3B, CKS2, SLC26A2, APPL2, GNA11, RELL1, DIAPH3, MOCS1, IQGAP3, TMEM132A, CTHRC1, RPGRIP1L, JADE3, SLC9A9, ABI3BP, IMPDH1, DLGAP5, SFRP1, NBPF1, RUVBL1, ANK2, ADAMTS12, TOP1MT, ENC1, HSPH1, KIF4A, FGFR2, HSD17B2, ENDOD1, MYO15B, PDE6A, RIPK2, MYH15, PIMREG, ASPA, TEAD4, SECTM1, GSN, PSPH, TESC, TSPAN7, SLC51B, PPP2R3A, CENPE, RPL22L1, WDR62, TTYH3, RCAN2, PAQR4, CITED2, MAD2L1, OTUB2, PRR11, ABHD3, SEMA6D, MMP28, NEBL, HRCT1, CDC14A, CPT2, CHEK1, PLCD1, ZNRF3, GPAT3, SLCO2A1, SPIB, PHLPP2, PACC1, SLC26A3, SHCBP1, FUCA1, SLC25A23, CPM, SGK1, CCNB1, TICRR, PID1, SLC29A1, JAG2, VSNL1, BMP3, WDHD1, CGREF1, TMEM97, AHCYL2, NR3C2, TP53I3, PDK4, SLC22A5, PTPN21, IQANK1, FMO4, TFAP4, CD163L1, LZTS3, PHGR1, NPM3, C7, LYAR, PNPLA7, ZNF575, IL6R, PAG1, CEP72, APBA1, KIAA0513, SLC30A10, CHRDL1, TEF, LMNB2, MXI1, ANPEP, MEX3A, P2RY14, LRP8, KIF18A, RETSAT, PDCD2L, WSCD1, NAAA, VWA2, DGAT2, NME1, CIP2A, XPOT, PUS7, P2RX4, SLC30A4, TMT1A, ADAMTSL1, HILPDA, CAD, PPAT, CBX4, IRAK2, TPH1, EIF4E3, STOX2, TLCD2, BMP6, CCL13, IFITM3, GGTA1, CXCL12, NOVA1, ABCA10, EXO1, NR5A2, ETFDH, ZFYVE28, TNXB, ABCA8, CFD, CNTN4, RFC3, ANKRD13B, DSCC1, ZC3HAV1L, PKHD1L1, ABCA6, MFAP4, ARRDC4, CDC25B, CCNF, PGM1, CLEC10A, SLIT3, MTHFD2, C1QTNF7, UHRF1, TRPM4, COLEC12, HPGDS, SPTBN2, RIOK3, E2F7, ANLN, CDK4, TOMM34, LYVE1, NECTIN4, GPX3, MIER3, DDX21, GNG7, SLC5A6, NEK2, BYSL, MCM2, ABCA9, DPF3, SCIN, CNTN3, SCUBE2, SKA3, SCN9A, CSE1L, SLC39A10, ANK3, ATP11A, CD177, CCND1, ABCG2, SLC36A1, PLCE1, SLC7A11, PLPP1, CNNM2, DBNDD1, B3GALT4, DHRS11, ALDH4A1, TMEM100, IFT56, ETHE1, MAPK10, IFITM1, SUGCT, ADAMDEC1, MPZ, GLTP, UGP2, SLCO4A1, SH3TC2, PDE7B, NFE2L3, FANCB, FASN, KLF4, PMAIP1, PARPBP, RMDN2, SMOX, TGIF2, ATAD2, FLVCR2, STMN2, TMEM37, CFAP263
